Paper: PMC12006346
Source: Rummagene, which extracts columns of genes from supplementary tables. Genes are given as human symbols even where the study used another organism, and not in the table's order.

Column: 41540_2025_509_MOESM1_ESM.pdf-44-Gene
Genes (37): ANXA2, ARHGAP36, CALY, CRABP1, GAP43, GNAS, ISL1, LAYN, MAF, MT-ATP6, MT-CO1, MT-CO2, MT-CO3, MT-CYB, MT-ND1, MT-ND2, MT-ND3, MT-ND4, MT-ND4L, MT-ND5, NEFL, NEFM, NRN1, PHOX2A, PHOX2B, RTN1, SCG2, SH3BGRL3, SLC5A7, SLIT3, SNCA, SNCG, SST, STMN2, TAC3, TAGLN2, TMSB10

Column: 41540_2025_509_MOESM1_ESM.pdf-45-CDKN1A
Genes (36): CCK, CNR1, DDR1, DLL1, EBF1, FEV, H3-3B, ID4, LHX2, LY6H, MAB21L2, MAPT, NEUROD2, NHLH1, RGMB, RND3, ROBO3, RPS27L, S100A6, SHOX2, SLC10A4, SLC17A6, SLC2A1, SOX11, SOX4, STMN1, SV2C, TBX2, TCF12, TCF4, TLX1, TUBA1B, TUBB2A, UCHL1, UTS2, VIM

Column: 41540_2025_509_MOESM1_ESM.pdf-46-LBX1
Genes (16): ADM, BASP1, CHL1, DCX, DLC1, EBF3, EDIL3, FTL, LAMP5, LYPD1, NPPA, NSG2, RBMS1, RCAN3, TFRC, YWHAH

Column: 41540_2025_509_MOESM1_ESM.pdf-47-Gene
Genes (39): ATP1B1, B3GAT2, BNC2, CAMK2N1, CBLN1, CNTN2, CRABP1, DCC, DCX, DRGX, DUSP4, EBF1, EBF3, HMGCS1, LHX2, LYPD1, MAF, MAFB, MAPT, METRN, MT-CO3, NDNF, NEFL, NEFM, NEUROD2, NHLH1, NRN1, PEG10, PGM2L1, RGMB, RND3, ROBO3, SLC35F4, STMN1, TCF4, TH, TMSB4X, TOX3, VSTM2L

Column: 41540_2025_509_MOESM1_ESM.pdf-48-TAGLN3
Genes (39): BASP1, CBLN2, CCNI, CDC42, CHD7, CRABP2, ECEL1, ETFB, EZR, FTH1, GAP43, HES6, ID2, INSM1, KITLG, LGI2, LMO4, LY6H, MAFA, MMD, MT-CO1, MT-CO2, MT-CYB, MT-ND4, NFIA, NFIB, NPTX2, NRCAM, PCBP4, PCDH7, PCDH9, SOX11, SOX4, TMSB10, TSHZ2, TUBB2A, UCHL1, VGF, YWHAH

Column: 41540_2025_509_MOESM1_ESM.pdf-49-RBP1
Genes (16): CALY, CHMP2B, CSRP2, DOK6, GSTP1, IGFBP2, KCTD12, MEIS2, MT-ATP6, MT-ND5, NGEF, NKAIN4, RCOR2, SNN, SOX8, TSHZ3
